Source: Rummagene, which extracts columns of genes from supplementary tables. Genes are given as human symbols even where the study used another organism, and not in the table's order.

Genes (10): BCL2L11, TIMP3, FGF1, SPRY2, WTAP, NIBAN1, BCL2L1, SKA1, CBX7, RBM3
Column: fphar-14-1270425.nxml--Target
Caption: Numerous miRNA/mRNA axes have been found to be involved in the EMT process (**Table 2**)  Summary of miRNAs signaling pathways and their action on HCC tumor cell processesSKA1FGF1WTAPCDX2, GATA6, NLK1TIMP3BIMCBX7c-METFAM129ABCL2L1SPRY2RBM3

Paper: PMC10520284
